Paper: PMC5836881
Gene lists read by software from the paper's tables and supplementary files (Rummagene). Names were converted to human gene symbols, whatever the organism studied; row order is not kept.

Column: DOM-20-571-s001.docx-1-Gene
Caption: and regional ethical approval and clinical consent. Donor details are provided online in Table **S1**  Table S1. Donor details for human islets used in all experiments. Table S2. Taqman assays used for gene expression analysis. Figure S1. PYY expression. Figure S2. PYY receptors in rodent islets. Figure S3. PYY receptors in human islets. Figure S4. Representative confocal microscopy images of rat jejunum (A) and subcutaneous adipose tissue (B) stained for NPY4R and human subcutaneous adipose tissue (C) stained for NPY1R, NPY4R and NPY5R. Figure S5. DPP‐IV is expressed in mouse and human islets and inhibited by sitagliptin. Figure S6. Insulin content in mouse (A), rat (B) and human (C) islets cultured without (black bars) or with 100 nM PYY (1‐36) (grey bars) for the indicated time points (A) or 72 hours (B, C). Figure S7. Total PYY release is increased by chronic sitagliptin application. Figure S8. Immunoneutralization of PYY reverses sitagliptin‐mediated GSIS in WT and GLP‐1Rko mice. Figure S9. GLP‐1 content from islets isolated from control rats (n = 9), diabetic sham‐operated GK rats (n = 12) and RYGB‐operated GK rats (n = 11)  Click here for additional data file
Genes (11): GAPDH, NPY2R, GUSB, HPRT1, CCL2, NPY5R, NPY4R, NPY1R, B2M, PYY, PPIA
